Source: Rummagene, which extracts columns of genes from supplementary tables. Genes are given as human symbols even where the study used another organism, and not in the table's order.

Genes (223): A2M, ACLY, AHCY, AHCYL1, AHSG, AKAP17A, AKR1B1, AKR1C3, AKR1D1, ALB, ALDOA, ANXA1, ANXA2, ANXA3, ANXA5, ANXA6, AP2S1, APOB, APOE, APOM, ARF4, ARHGDIA, ARL1, ARL6IP6, ARPC1A, ATP5F1B, ATP6AP1, B4GALT5, BAX, BOLA2B, C3, CBR1, CBR3, CCT4, CCT8, CDC42, CENPH, CLIC1, CLTA, CLU, CMPK1, COPZ1, COX6B1, COX6C, COX7B, CPT1A, CRIP1, CST6, CTSB, CUTA, DAD1, DCD, DDRGK1, DDT, DDX17, DYNLRB1, EEF1A1, EEF1A2, EEF1D, EEF2, EIF3F, EIF4A1, EIF5A, ENO1, ERLIN1, EZR, FASN, FASTKD5, FLVCR1, GAB2, GAL, GAPDH, GCKR, GOLGA3, GSTM3, H1-1, H1-3, H2AC12, H2AC6, H2AZ1, HAS1, HBA2, HBB, HINT1, HM13, HNRNPAB, HNRNPC, HPCAL1, HSP90AB1, HSPA8, HSPBP1, HTRA1, HTRA3, ILF2, ITGB6, ITIH2, ITIH4, KPNB1, KRT10, KRT2, KRT23, KRT7, LAMP2, LPL, LTBP2, LYZ, MACF1, MAGT1, MAPKAP1, MDH1, MRPL52, MSLN, MSN, MT-CO2, MT-ND4, MT2A, MYL12A, MYL6, MYL9, NACC1, NCKAP5, NCLN, NDRG3, NDUFB5, NDUFB7, NDUFV2, NUP35, ORC1, PAFAH1B2, PAFAH1B3, PAICS, PEBP1, PFDN2, PFKL, PHF3, PKM, PKP1, PNP, PPIF, PRDX1, PRSS1, PRSS3, PSMD14, PWP1, RAB1B, RAC1, RALYL, RANBP1, RAP1A, RBBP7, RBM45, RHOA, RPL26, RPL35, RPL36A, RPL7, RPL8, RPLP0, RPN2, RPS12, RPS13, RPS15A, RPS18, RPS19, RPS20, RPS25, RPS26, RPS4X, RPS5, RPS9, S100A6, SEC11A, SERPINE2, SHANK3, SHROOM3, SIPA1, SLC25A3, SLC25A5, SLC25A6, SLC39A7, SMOC1, SMS, SNRPD2, SNRPN, SNX3, SOD1, SPG7, SRI, SRP9, SSR1, STOM, SUPT6H, TAGLN2, TBC1D10B, TBL3, TGFBI, TGM1, THAP5, THBS1, THRAP3, TMED5, TMEM160, TMEM167A, TNPO1, TOMM5, TPI1, TPM4, TUBA4A, TUBB, U2AF1, UBE2D3, UBE2N, UGDH, UQCRH, UVRAG, VMA21, VPS4A, WDR1, WNT5A, YWHAB, YWHAZ, ZFR, ZNFX1
Column: 41467_2024_45659_MOESM7_ESM.xlsx-Fig_5c-Fig_5c

Genes (134): A2M, ACLY, AHCY, AKR1B1, AKR1C3, ALB, ALDOA, ANXA1, ANXA2, ANXA3, ANXA5, ANXA6, APOE, APOM, ARF4, ARHGDIA, ARL1, ARPC1A, B4GALT5, BAX, C3, CBR1, CBR3, CCT4, CCT8, CDC42, CENPH, CLIC1, CLU, CMPK1, COPZ1, CRIP1, DDT, EEF1A1, EEF1A2, EEF1D, EEF2, EIF3F, EIF4A1, EIF5A, ENO1, EZR, FASN, GAB2, GAL, GAPDH, GSTM3, H1-1, HAS1, HBA2, HBB, HINT1, HPCAL1, HSP90AB1, HSPBP1, HTRA1, ITGB6, ITIH2, ITIH4, KPNB1, KRT7, LPL, LTBP2, MACF1, MDH1, MSLN, MSN, MT2A, MYL12A, MYL6, MYL9, NDRG3, ORC1, PAFAH1B2, PAFAH1B3, PAICS, PEBP1, PFDN2, PFKL, PKM, PNP, PRDX1, PRSS1, PRSS3, PSMD14, RAC1, RANBP1, RAP1A, RHOA, RPL26, RPL35, RPL36A, RPL7, RPL8, RPS12, RPS13, RPS15A, RPS18, RPS19, RPS20, RPS25, RPS26, RPS4X, RPS5, RPS9, S100A6, SHROOM3, SIPA1, SLC25A5, SLC25A6, SMOC1, SMS, SNX3, SRI, SUPT6H, TAGLN2, TBC1D10B, TGFBI, THAP5, THBS1, TNPO1, TPI1, TPM4, TUBA4A, TUBB, U2AF1, UBE2D3, UBE2N, UGDH, UVRAG, VPS4A, WDR1, YWHAB, YWHAZ
Column: 41467_2024_45659_MOESM7_ESM.xlsx-Fig_5d-Unnamed_7

Genes (36): AKAP17A, ARL6IP6, ATP6AP1, COX6C, COX7B, CPT1A, CTSB, DDRGK1, ERLIN1, FASTKD5, FLVCR1, H1-3, HM13, KRT23, LYZ, MAPKAP1, MRPL52, NACC1, NCKAP5, NCLN, NDUFB7, NUP35, PHF3, PKP1, PWP1, RAB1B, RBBP7, SLC39A7, SOD1, TBL3, TGM1, THRAP3, TMED5, UQCRH, ZFR, ZNFX1
Column: 41467_2024_45659_MOESM7_ESM.xlsx-Fig_5d-Unnamed_14

Genes (33): A2M, AHSG, AKR1D1, ALB, ANXA1, ANXA5, APOB, APOE, APOM, CLU, DCD, GAL, GOLGA3, HBA2, HBB, HTRA1, HTRA3, ITIH2, KRT10, KRT2, LTBP2, MSLN, ORC1, PRSS1, SERPINE2, SHANK3, SHROOM3, SMOC1, SPG7, TGFBI, THAP5, TPI1, WNT5A
Column: 41467_2024_45659_MOESM7_ESM.xlsx-SFig_8-Unnamed_7

Genes (13): ATP6AP1, COX6B1, COX6C, H2AC12, H2AC6, H2AZ1, HNRNPAB, LAMP2, MT-ND4, NDUFB5, PPIF, TMEM160, VMA21
Column: 41467_2024_45659_MOESM7_ESM.xlsx-SFig_8-Unnamed_14

Paper: PMC10858870
